Gene lists read by software from the paper's tables and supplementary files (Rummagene). Names were converted to human gene symbols, whatever the organism studied; row order is not kept.

Genes (16): TP53, PIK3R2, PIK3CA, CCND1, ERBB2, ATM, PTEN, NTRK1, BRCA2, SETD2, BRCA1, MYC, MAP3K1, FGFR1, GNAS, AKT1
Column: 10549_2022_6822_MOESM1_ESM.docx-2-GENE
Caption: Supplementary file1 (DOCX 145 KB)

Genes (14): BRCA2, SETD2, PIK3R2, MAP3K1, NTRK1, AKT1, ATM, ERBB2, PTEN, FGFR1, PIK3CA, MYC, GNAS, TP53
Column: 10549_2022_Article_6822.nxml--Unnamed_0
Caption: total mutations were considered germline variants based on VAF. Mutations were also detected in PIK**3**  Gene alterations detected by NCC Oncopanel (N = 87)Gene alterations, n (%)NoIndels, SNVs, splices, n (%)PIK3CATP53ERBB2AKT1MAP3K1NTRK1SETD2PIK3R2ATMPTENHomozygous deletion, n (%)BRCA2Amplification, n (%)FGFR1MYCGNAS

Paper: PMC9883318
